Gene lists read by software from the paper's tables and supplementary files (Rummagene). Names were converted to human gene symbols, whatever the organism studied; row order is not kept.

Genes (13): ALDH1L1, ALDH1L2, G6PD, GLUD1, IDH1, IDH2, ME1, ME3, MTHFD1, MTHFD2, MTHFD2L, NNT, PGD
Column: antioxidants-13-00820.nxml-Table_2-Enzyme

Paper: PMC11273496
